Source: Rummagene, which extracts columns of genes from supplementary tables. Genes are given as human symbols even where the study used another organism, and not in the table's order.

Genes (28): BARD1, BRCA1, CDK2, CREB1, DUSP4, DUSP7, FADD, FANCE, FANCF, FANCI, FOS, MAPK1, MAPK10, MAPK11, MAPK14, MAPKAPK2, MAPKAPK3, MEF2A, MSH6, NFKBIA, RAD51B, RAD51C, RPS6KA2, RPS6KA5, SARM1, SLX4, TAB1, TRAF3
Column: or-38-01-0003.nxml--DNA_repair
Caption: list of network modules and GO BP - pathway enrichment is included in the **Table VIII**  Main modules involved in the functional interaction network built with Cytoscape from the predicted target genes of the selected microRNAs40<1.000e-03PRKCAGNAI3GALR1CCR2

Genes (18): BCAR1, BTC, CD28, EPN1, EPS15L1, FGF16, FGFR3, FRS2, IRS1, KRAS, LCK, MAP2K1, PAG1, PDGFRB, PHLPP2, PLCG1, PTEN, TRIB3
Column: or-38-01-0003.nxml--FGF_signalling_pathway

Genes (31): ADCY1, ADCY6, ADCY7, CACNA1B, CACNA1C, CACNA1E, CACNG8, CAMK2B, CAMK2G, CASP10, CASP2, CFLAR, GABBR1, GJD2, GNAI1, GNG7, GRIA3, GRIA4, GRIK2, GRIK4, GRIN1, GRIN2B, GRM4, KCNJ12, KCNJ15, KCNJ6, LRP6, MTNR1B, PRKCB, TNFSF10, TNFSF12
Column: or-38-01-0003.nxml--Apoptotic_signalling_pathway

Genes (6): CACNB3, ITGA2, NEO1, ROBO2, RPS6KA5, SRGAP1
Column: or-38-01-0003.nxml--Axon_guidance

Paper: PMC5492854
